Paper: PMC3937269 (part 2 of 2)
Source: Rummagene, which extracts columns of genes from supplementary tables. Genes are given as human symbols even where the study used another organism, and not in the table's order.

Column: pgen.1004201.s012.xlsx-Sheet1-Unnamed_1
Caption: (SNPs) affecting the expression of the human orthologs of those genes (Tables S8, S9, **S10**)  Human orthologs for PCL-responsive mouse genes and network connections at week 50.(XLSX)  Click here for additional data file
Genes (1846): AAK1, ABCA1, ABCC3, ABCD2, ABCE1, ABCG1, ABHD13, ABRACL, ABRAXAS2, ACADSB, ACBD3, ACBD5, ACP1, ACSL3, ACSL4, ACSS2, ACTR2, ACTR6, ADAM10, ADAM17, ADAMTS6, ADAMTS9, ADAP2, ADK, ADSS2, ADTRP, AFF4, AFTPH, AGGF1, AGPS, AGTPBP1, AIDA, AIF1, AIFM1, AIMP1, AKAP10, AKAP11, AKAP5, AKAP9, AKR1E2, AKT3, ALCAM, ALG14, ALKBH8, AMD1, AMN1, ANAPC4, ANGPT1, ANGPTL1, ANKRD12, ANKRD49, ANLN, ANP32A, ANP32B, ANP32E, ANTXR1, ANXA1, AP1S2, AP3M1, AP3S1, AP4E1, AP4S1, AP5M1, APBB1IP, APC, APH1A, API5, APOBEC1, APOC2, APOOL, APPL1, ARAP2, ARAP3, ARB2A, ARCN1, ARF4, ARFGEF1, ARFIP1, ARHGAP12, ARHGAP15, ARHGAP18, ARHGAP24, ARHGAP29, ARHGAP5, ARHGEF12, ARHGEF9, ARID4A, ARID4B, ARIH1, ARL13B, ARL14EP, ARL5A, ARL5B, ARL6, ARL6IP6, ARMC8, ARMCX1, ARMCX3, ARMCX4, ARMCX5, ARPC5, ARPP19, ARRDC3, ARSK, ARTN, ASAH1, ASCC3, ASF1A, ASNSD1, ASPA, ASPN, ATAD1, ATAD2, ATAD2B, ATE1, ATF1, ATG3, ATG4C, ATL3, ATP11B, ATP11C, ATP13A3, ATP2B1, ATP2C1, ATP6AP2, ATP6V0D2, ATP6V1C1, ATP6V1D, ATP6V1H, ATR, ATRX, ATXN3, AZIN1, B2M, B3GALT1, B3GALT2, B3GNT5, BANK1, BAZ1A, BAZ1B, BBS5, BBS7, BBX, BCAP29, BCCIP, BCHE, BCLAF1, BCLAF3, BEND6, BET1, BEX1, BHLHE41, BICD1, BIVM, BLTP1, BMI1, BMP2K, BMP4, BMS1, BNIP2, BNIP3L, BOD1L1, BPIFA1, BPTF, BRD7, BRIP1, BRIX1, BRMS1L, BTAF1, BTBD10, BTF3L4, BTLA, BUB1, BZW1, C17orf75, C1GALT1, C1GALT1C1, C1QL3, C21orf91, C3AR1, C3orf38, C4orf33, C5orf24, C6orf62, C7, C8G, C9orf85, CAAP1, CAB39, CAB39L, CACNA2D1, CACUL1, CALCRL, CALD1, CALM1, CALM2, CALU, CANX, CAPN7, CAPRIN1, CAPZA1, CAPZA2, CARNMT1, CASD1, CASK, CASP1, CASP12, CASP3, CASP4, CASP8, CAST, CAV1, CAV2, CBX1, CBX3, CBX5, CC2D2A, CCDC122, CCDC127, CCDC174, CCDC186, CCDC191, CCDC25, CCDC34, CCDC47, CCDC59, CCDC68, CCDC88A, CCDC90B, CCL11, CCL2, CCL3, CCNC, CCNG1, CCNH, CCNT2, CCNYL1, CCPG1, CCR1, CCR2, CCSER2, CCT2, CCT6A, CD164, CD180, CD200R1, CD200R1L, CD22, CD244, CD2AP, CD300LF, CD38, CD47, CD48, CD53, CD55, CD5L, CD84, CDADC1, CDC123, CDC27, CDC37L1, CDC40, CDC42, CDC42BPA, CDC50A, CDC5L, CDC73, CDH18, CDH19, CDK8, CDKAL1, CDKL3, CDKL5, CDKN2AIP, CDV3, CEBPG, CEBPZ, CELSR1, CENPC, CENPQ, CEP170, CEP350, CEP57, CEP63, CEP70, CEP83, CERT1, CETN3, CFAP300, CFAP36, CFAP418, CFAP97, CFDP1, CFH, CHAC2, CHAF1B, CHD1, CHD2, CHD3, CHD7, CHD9, CHM, CHMP1B, CHMP2B, CHMP5, CHORDC1, CHUK, CIAO2A, CILP2, CIP2A, CIRSR, CKAP5, CLCC1, CLDN15, CLEC12A, CLEC7A, CLINT1, CLIP1, CLK4, CLOCK, CLPX, CMPK1, CNEP1R1, CNOT2, CNOT4, CNOT6, CNOT6L, CNOT7, CNTN6, COLEC12, COMMD8, COP1, COPB1, COPB2, COPS2, CP, CPED1, CPNE3, CREBRF, CREM, CRNKL1, CROT, CSDE1, CSE1L, CSF2RB, CSGALNACT2, CSNK1A1, CSNK1G3, CSNK2A1, CSNK2A2, CSPP1, CSTF3, CTCF, CTDSPL2, CTNNAL1, CTSC, CTSK, CTSL, CTSO, CTSS, CUL1, CUL2, CUL3, CUL4B, CUL5, CWC15, CWC22, CWC27, CWF19L2, CXCL10, CXCL5, CXXC1, CYB5B, CYB5D1, CYB5R4, CYBB, CYLD, CYP1B1, CYP20A1, CYP39A1, CYP51A1, CYP7B1, CYRIA, CYRIB, CYSLTR1, DAAM1, DACT1, DARS1, DCAF17, DCUN1D1, DCUN1D5, DDX1, DDX10, DDX21, DDX3X, DDX42, DDX46, DDX5, DDX50, DDX52, DDX6, DDX60, DEK, DENND2D, DENND4A, DENND5B, DENR, DHX15, DHX29, DHX36, DHX40, DHX9, DIABLO, DIAPH2, DIMT1, DIP2C, DIPK1A, DKC1, DLD, DLG1, DLGAP5, DMD, DMTF1, DMXL1, DNAJA1, DNAJA2, DNAJB11, DNAJB6, DNAJC1, DNAJC10, DNAJC13, DNAJC21, DNAJC3, DNAJC8, DNAJC9, DNM1L, DNMT3A, DNTTIP2, DOCK10, DOCK11, DPH6, DPP8, DPT, DPY19L1, DPY19L4, DR1, DSEL, DUS4L, DYNC1I2, DYNC1LI1, DYNLT2, DYNLT2B, DYNLT3, DZIP3, EAPP, EBAG9, ECHDC1, ECM2, EDN1, EEA1, EED, EFR3A, EIF1, EIF1AX, EIF1AY, EIF2A, EIF2AK2, EIF2S1, EIF2S2, EIF2S3, EIF3A, EIF3E, EIF3J, EIF3M, EIF4E, EIF5, EIF5B, EIF6, ELF1, ELL2, ELMOD2, ELOA, ELOF1, ELOVL6, EMC2, EMC9, EML4, ENPP4, EPB41L2, EPB41L3, EPC2, EPHA3, EPRS1, EPS15, EPSTI1, ERAP2, ERBIN, ERC1, ERC2, ERCC6L2, ERI1, ERO1A, ERP44, ESCO1, ESF1, ESM1, ETAA1, ETF1, ETFBKMT, ETFRF1, EVI2B, EVI5, EWSR1, EXO5, EXOC2, EXOC5, EXOC6, EXOC6B, EXOSC8, EXOSC9, FABP3, FAIM, FAM111A, FAM114A1, FAM13B, FAM185A, FAM204A, FAM3C, FAM50A, FAM76B, FAM91A1, FANCL, FAP, FAR1, FAR2, FARSB, FBXL5, FBXO11, FBXO3, FBXO32, FBXO5, FBXO8, FCGR1A, FCGR2B, FCGR3A, FCHO2, FCHSD2, FEM1C, FER, FERMT2, FERRY3, FGD4, FGFR1OP2, FGL2, FILIP1, FKBP7, FLVCR1, FMNL2, FMO2, FMO3, FMO4, FMR1, FNBP1L, FNIP1, FOXC1, FOXN3, FOXP2, FRA10AC1, FRG1, FRK, FRZB, FSTL1, FTSJ3, FUCA2, FUNDC1, FUT8, FXR1, FYB1, FYN, FYTTD1, G2E3, GABPA, GABRA3, GADD45A, GALNT1, GALNT15, GALNT7, GATM, GBE1, GBP2, GBP3, GBP5, GCC2, GCFC2, GDA, GDI2, GDNF, GDPD1, GEMIN6, GFRA3, GGH, GGNBP2, GGPS1, GID4, GIGYF2, GIN1, GINM1, GKAP1, GLA, GLS, GLS2, GMCL1, GMFB, GMPS, GNAI3, GNG12, GNL2, GNL3, GNL3L, GNPDA2, GNPNAT1, GNPTAB, GOLGA1, GOLGA3, GOLGA4, GOLGA5, GOLGB1, GOLIM4, GOLM2, GOLPH3, GOLPH3L, GOSR1, GPALPP1, GPATCH11, GPATCH8, GPBP1, GPBP1L1, GPNMB, GPR137B, GPR34, GPR65, GPRASP3, GPSM2, GPX8, GRB14, GRSF1, GSK3B, GSPT1, GTF2A1, GTF2E2, GTF2H1, GTF3C3, GTF3C6, GTPBP10, GTPBP4, GTPBP8, GUCY1B1, GUF1, GULP1, GXYLT1, H3-3B, HACD4, HACE1, HAL, HAPLN1, HAT1, HAUS2, HAUS6, HAVCR2, HCCS, HDAC2, HECTD1, HEMK2, HERC4, HEXB, HGF, HIBCH, HIF1A, HIKESHI, HLTF, HMGB1, HMGB2, HMGN3, HMGN5, HMOX1, HNMT, HNRNPA1, HNRNPA1L2, HNRNPA2B1, HNRNPA3, HNRNPD, HNRNPF, HNRNPH1, HNRNPH2, HNRNPH3, HNRNPK, HNRNPLL, HNRNPM, HNRNPR, HNRNPU, HNRNPUL2, HOMEZ, HOOK3, HPGD, HPGDS, HPRT1, HSF2, HSP90AA1, HSP90B1, HSPA13, HSPA14, HSPA4, HSPA4L, HSPD1, HTATSF1, HTR2B, IBA57, IBTK, ID2, ID4, IDE, IDH1, IDI1, IFI44, IFI44L, IFIH1, IFIT1, IFIT2, IFIT3, IFNGR1, IFT57, IFT74, IFT80, IFT81, IGBP1, IGF1, IGFLR1, IGSF6, IK, IKZF5, IL12RB2, IL13RA1, IL18BP, IL1A, IL1R1, IL22, IL33, IL6, IL7R, IMPA1, ING3, INSIG2, INSL6, INTS12, IPO5, IPO7, IPO8, IQCB1, IRAK1BP1, IREB2, ITCH, ITFG1, ITGA6, ITGB1, ITGBL1, IWS1, JAK1, JAK2, JAM3, JMJD1C, KCNAB1, KCNIP4, KCNT2, KDM5A, KDM6A, KDM7A, KHDRBS1, KIAA0232, KIAA1143, KIF16B, KIF20B, KIF2A, KIF3A, KIF3B, KIF5B, KIFAP3, KLF2, KLHL27, KLHL7, KMT2E, KMT5B, KNG1, KPNA3, KPNA4, KRAS, KRCC1, KRIT1, KRR1, KTN1, LACC1, LACTB, LACTB2, LAIR1, LAMP2, LARP7, LARS1, LBP, LGALS8, LGMN, LIAS, LIG4, LILRB4, LIMS1, LIN54, LIN7C, LIPA, LIPT1, LLPH, LMAN1, LMBRD2, LNPEP, LRCH2, LRIF1, LRIG2, LRPPRC, LRRC39, LRRC40, LRRCC1, LRRN4CL, LSM12, LSM14A, LSS, LTF, LTN1, LTV1, LUC7L2, LUM, LY86, LY9, LY96, LYAR, LYPLA1, LYSMD3, LZTFL1, MACIR, MAD2L1, MAFB, MAGOH, MAGOHB, MAGT1, MAL2, MAMDC2, MAN1A2, MANEA, MAOA, MAP2K4, MAP4K5, MAPK9, MAPRE1, MARCHF7, MARCKS, MATN2, MATR3, MBD1, MBIP, MBLAC2, MBTPS2, MCM4, MCOLN2, MCTS1, MDFIC, ME1, ME2, MECOM, MED12, MED21, MED6, MED7, MEDAG, MEF2C, MEMO1, MERTK, METAP2, METTL14, MFAP1, MFN1, MGAT2, MGAT4A, MIA2, MIA3, MICU2, MICU3, MIER1, MINDY2, MIOS, MIS12, MISO1, MITF, MIX23, MKI67, MKLN1, MLLT3, MME, MMGT1, MMP27, MMP8, MMUT, MNAT1, MOAP1, MOB1A, MOB4, MOCS2, MOGAT2, MORC3, MORF4L1, MOSPD1, MOSPD2, MPEG1, MPHOSPH10, MPHOSPH6, MPP1, MPP7, MPV17L, MR1, MRPL1, MRPL36, MRPL50, MRPS22, MS4A14, MS4A4A, MS4A6A, MS4A7, MSANTD4, MSH2, MSL3, MSMO1, MSR1, MSRB3, MT2A, MTAP, MTDH, MTERF1, MTERF2, MTERF3, MTF2, MTHFD2L, MTIF2, MTM1, MTMR1, MTMR6, MTRF1L, MTUS1, MYNN, MYO1E, MYO5A, MYO9A, MYSM1, MZT1, N4BP2L2, NAA15, NAA30, NAA38, NAA50, NAAA, NAALAD2, NAB1, NAE1, NAMPT, NANP, NAPEPLD, NARS1, NASP, NAT8, NBEAL1, NBN, NCBP2, NCBP3, NCEH1, NCKAP1, NDUFAF1, NDUFAF2, NDUFAF4, NEDD1, NEDD4, NEK1, NEK7, NEMF, NEXN, NFATC3, NFIB, NFYB, NGLY1, NIPA2, NIPBL, NIPSNAP3A, NKAP, NKAPD1, NMD3, NMI, NMT2, NOAZFP, NOC3L, NOL11, NOL7, NOL8, NOM1, NOP14, NOP58, NOX4, NPAT, NPL, NPM1, NPR3, NPRL3, NPTN, NR2F2, NR3C1, NRDC, NRN1, NSMCE2, NSRP1, NT5DC1, NTF3, NUB1, NUCB2, NUCKS1, NUCLEOLIN, NUDCD1, NUDCD2, NUF2, NUFIP1, NUFIP2, NUP88, NUS1, NUSAP1, NVL, NXT2, OBI1, ODAD4, ODR4, OFD1, OGN, OLA1, OMD, OPA1, OR2T4, OR5M3, ORC2, ORC3, ORC4, OSBPL8, OSBPL9, OSGIN2, OSMR, OSR1, OTOR, OTUD6B, OXCT1, OXSR1, PABPC1, PAEP, PAFAH1B1, PAICS, PAIP1, PAIP2, PALS1, PAN2, PANK3, PAPOLA, PAPOLG, PAPPA2, PARG, PARP14, PARP2, PAWR, PBDC1, PBRM1, PCDHB11, PCDHB16, PCDHB3, PCDHB7, PCF11, PCGF5, PCGF6, PCM1, PCMTD1, PCNP, PDAP1, PDCD10, PDCD4, PDCD5, PDCL, PDCL3, PDGFD, PDGFRL, PDIA3, PDPK1, PDS5A, PDS5B, PEBP1, PGAM2, PGAP1, PGRMC1, PHC3, PHEX, PHF10, PHF11, PHF14, PHF20, PHF20L1, PHF3, PHF6, PHGDH, PHKB, PHLDB2, PHOSPHO2, PI15, PI4K2B, PIAS1, PIBF1, PICALM, PIGK, PIK3C2A, PIK3CA, PIK3CB, PIK3CG, PIK3R1, PIK3R3, PIP4K2A, PITPNA, PITPNB, PJA2, PKIA, PKN2, PLA2G4A, PLA2G7, PLAA, PLCB4, PLEK, PLEKHA1, PLEKHH1, PLK2, PLOD2, PLS3, PLXNC1, PMEPA1, PNISR, PNN, PNO1, PNPLA8, PNPT1, PNRC2, POGLUT2, POLA1, POLR1F, POLR1G, POLR2I, POLR3F, POLR3G, POLR3K, POSTN, PPEF1, PPID, PPIG, PPIL4, PPIP5K2, PPP1CB, PPP1R12A, PPP1R2, PPP1R7, PPP2CA, PPP2R2A, PPP2R3C, PPP2R5E, PPP3CB, PPP3R1, PPP4R2, PPP4R3A, PPP4R3B, PPP6C, PPP6R3, PPWD1, PRIMPOL, PRKAR1A, PRKAR2A, PRKD3, PRKDC, PRKG1, PROS1, PRP4K, PRPF18, PRPF38B, PRPF39, PRPF40A, PRPS2, PRR14L, PRRX1, PRUNE2, PRXL2C, PSD3, PSIP1, PSMA3, PSMA4, PSMB10, PSMC1, PSMC6, PSMD1, PSMD12, PSMD14, PSMD7, PSME4, PTBP2, PTCD3, PTEN, PTER, PTGER3, PTGES3, PTGR3, PTMA, PTP4A1, PTP4A2, PTPN12, PTPN2, PTPRC, PTPRZ1, PTX3, PUM3, PURB, PURG, PUS10, PUS7, PUS7L, PWWP3B, PYHIN1, PYROXD1, QKI, QPCT, QSER1, RAB10, RAB11FIP2, RAB12, RAB18, RAB1A, RAB21, RAB23, RAB28, RAB2A, RAB2B, RAB5A, RAB8B, RAB9A, RABEP1, RABGAP1, RAD17, RAD21, RAD50, RAD54L2, RAI1, RALA, RALBP1, RAMAC, RAMP3, RANBP2, RAP1A, RAP1B, RAP1GDS1, RAP2B, RAP2C, RAPGEF6, RARS1, RARS2, RASA1, RASA2, RASSF9, RB1, RB1CC1, RBBP6, RBBP8, RBM25, RBM26, RBM27, RBM3, RBM34, RBM39, RBM7, RBMS1, RBPJ, RC3H1, RCN2, RDX, RECQL, RELCH, RESF1, RFC1, RFESD, RGS18, RGS5, RHEB, RHOQ, RHOT1, RIDA, RIF1, RIGI, RIOK1, RIOK3, RLIG1, RLIM, RMDN2, RMI1, RNASEL, RNF115, RNF128, RNF13, RNF141, RNF149, RNF168, RNF170, RNF19A, RNF2, RNF6, RNFT1, RNGTT, RNMT, RNPC3, ROCK1, ROCK2, ROMO1, RP2, RPAP2, RPAP3, RPL4, RPP25L, RPP30, RPP38, RPP40, RPRD1A, RPS6KA3, RPS6KB1, RRAGC, RRBP1, RRM2B, RRP15, RRS1, RSBN1, RSBN1L, RSF1, RSL1D1, RSPRY1, RSRC1, RSRC2, RSU1, RTF1, RTN4, RTP4, SACM1L, SAMD9L, SAMTOR, SARNP, SBNO1, SCAPER, SCCPDH, SCFD1, SCGB1D1, SCLT1, SCN2A, SCOC, SCRN3, SCYL2, SDAD1, SDC2, SDCBP, SDS, SEC62, SEC63, SECISBP2L, SEH1L, SELE, SELENOP, SELENOT, SEMA3A, SEMA3D, SENP2, SENP5, SENP6, SEPSECS, SEPTIN7, SERBP1, SERINC1, SERP1, SERPINB6, SERPINB9, SERPINI1, SET, SETD2, SETD6, SETDB2, SETX, SF3B1, SF3B2, SFPQ, SFR1, SFT2D3, SGCB, SGK3, SH2D1B, SH3BGRL, SH3GLB1, SH3KBP1, SHC4, SHOC2, SHTN1, SIRPB1, SKA2, SKAP2, SKIC3, SKIL, SLAMF7, SLBP, SLC12A6, SLC15A3, SLC17A5, SLC22A3, SLC25A16, SLC25A24, SLC25A32, SLC25A36, SLC25A40, SLC27A2, SLC30A4, SLC30A9, SLC31A2, SLC33A1, SLC35A3, SLC38A1, SLC38A6, SLC38A8, SLC39A10, SLC40A1, SLC44A1, SLC4A1AP, SLC4A7, SLC8A1, SLF1, SLF2, SLFN5, SLK, SLMAP, SLTM, SLU7, SMAP1, SMARCA2, SMARCA5, SMARCAD1, SMARCC1, SMARCE1, SMC1A, SMC3, SMC4, SMC5, SMC6, SMCHD1, SMIM15, SMS, SMURF2, SNAI2, SNAP23, SNAP29, SNAPC1, SNAPC5, SNRPB2, SNW1, SNX13, SNX14, SNX2, SNX27, SNX4, SNX5, SNX6, SNX7, SOCS4, SOCS6, SOS1, SP140, SP140L, SP3, SPAG9, SPART, SPATA6, SPC25, SPCS3, SPOP, SPOPL, SPP1, SPPL2A, SPTSSA, SPTY2D1, SREK1IP1, SRFBP1, SRP19, SRP72, SRPK2, SRSF1, SRSF10, SRSF3, SRSF5, SSB, SSH2, SSPN, SSR3, SSX2IP, ST13, ST8SIA4, STAG1, STAG2, STAM, STK17B, STK24, STK26, STK3, STOX2, STRAP, STRBP, STRN, STRN3, STX12, STX7, STXBP3, STXBP4, STYX, SUB1, SUCLA2, SUCLG2, SUCO, SUGCT, SUMO1, SUMO2, SUPT16H, SUZ12, SWAP70, SWT1, SYAP1, SYCP3, SYNCRIP, SYPL1, SYT11, SYT6, SYTL5, TAB2, TAB3, TAF1, TAF13, TAF15, TAF1B, TAF1D, TAF9, TAF9B, TANK, TAOK1, TARS1, TARS3, TAX1BP1, TBC1D12, TBC1D15, TBC1D19, TBC1D31, TBC1D8B, TBK1, TCAIM, TCEA1, TCEAL1, TCEAL8, TCEAL9, TCEANC2, TCERG1, TCF12, TCP1, TDP2, TDRD3, TEC, TENT2, TENT5A, TERF1, TET1, TFAM, TFB2M, TFPI, TFRC, TGFBR1, THAP2, THOC1, THOC2, THOC7, THUMPD1, THUMPD3, TIA1, TIAL1, TIFA, TIGD2, TIMM13, TIPIN, TJP1, TLK1, TLK2, TLR1, TLR3, TLR4, TLR7, TLR8, TLX1, TM9SF3, TMED2, TMED5, TMEM106B, TMEM123, TMEM126B, TMEM184C, TMEM273, TMEM38B, TMEM41B, TMEM47, TMEM65, TMEM69, TMEM87A, TMEM87B, TMF1, TMOD3, TMX1, TMX3, TNFAIP6, TNFAIP8, TOGARAM1, TOMM70, TOP1, TOP2A, TOP2B, TPD52, TPM4, TPP2, TPR, TRA2B, TRAPPC13, TRAPPC2, TRAPPC6B, TRDMT1, TRDN, TRIM13, TRIM23, TRIM33, TRIM44, TRIM5, TRIP11, TRIP12, TRIP4, TRMT10C, TRMT11, TRNT1, TRPM7, TRPS1, TSLIG1, TSLIG3B, TSN, TSPAN2, TSR1, TTC1, TTC14, TTC27, TTC3, TTC33, TTC39B, TTC5, TTLL7, TUBGCP5, TUG1, TUT4, TWF1, TXNDC16, TXNDC9, TYW5, U2AF1L4, U2SURP, UACA, UBA3, UBA6, UBE2G1, UBE2H, UBE2Q2, UBE2V2, UBE2W, UBE3A, UBLCP1, UBR1, UBR3, UBXN2A, UBXN4, UCHL3, UCHL5, UFL1, UFM1, UFSP2, UGCG, UGDH, UGGT2, UGP2, UIMC1, UPF2, URI1, USO1, USP1, USP12, USP14, USP15, USP16, USP21, USP25, USP32, USP34, USP45, USP47, USP53, USP7, USP8, USP9X, UTP11, UTP14A, UTP18, UTP3, UTP6, VAMP3, VAMP4, VAMP7, VAPA, VAV3, VBP1, VCAM1, VCAN, VIRMA, VMA21, VPS13A, VPS13C, VPS26A, VPS35, VPS36, VPS37A, VPS41, VPS4B, VPS50, VPS54, VTA1, WAC, WAPL, WASHC4, WASHC5, WBP4, WDR43, WDR44, WDR47, WDR76, WEE1, WNT5A, WSB1, WWP1, XIAP, XPA, XPO1, XRCC4, XRCC5, XRN1, XRN2, YAE1, YAF2, YIPF5, YME1L1, YTHDC1, YTHDC2, YTHDF3, YWHAE, YWHAZ, ZBTB1, ZBTB10, ZBTB11, ZBTB33, ZBTB35, ZBTB41, ZBTB44, ZBTB6, ZC2HC1A, ZC3H12C, ZC3H13, ZC3H14, ZC3H15, ZC3H6, ZC3H7A, ZCCHC10, ZCCHC9, ZCRB1, ZDHHC13, ZDHHC17, ZDHHC2, ZDHHC20, ZEB1, ZEB2, ZFAND5, ZFP37, ZFP62, ZFP91, ZFR, ZFYVE16, ZFYVE9, ZHX1, ZMPSTE24, ZMYM2, ZMYM4, ZMYM5, ZNF107, ZNF124, ZNF143, ZNF146, ZNF160, ZNF229, ZNF260, ZNF280C, ZNF280D, ZNF322, ZNF347, ZNF449, ZNF451, ZNF518A, ZNF528, ZNF563, ZNF627, ZNF638, ZNF654, ZNF665, ZNF667, ZNF708, ZNF780B, ZNF808, ZNF816, ZNF830, ZNF841, ZNHIT6, ZRANB1, ZRANB2, ZUP1, ZZZ3

Column: pgen.1004201.pdf-2-Gene_symbol
Genes (15): ADORA2A, ATF1, BMI1, CEBPA, HIPK2, HMGB1, HMGB2, KMT2E, PDE8A, PKIA, PPARA, PPARG, SRSF10, TERF1, XRN2
